Paper: PMC12639660
Source: Rummagene, which extracts columns of genes from supplementary tables. Genes are given as human symbols even where the study used another organism, and not in the table's order.

Column: 12967_2025_7282_MOESM1_ESM.docx-3-Genes
Genes (11): ALDH1A1 ATM EPCAM KLF4 NANOG PRKDC PROM1 RAD51 SOX9 XRCC5 XRCC6

Column: 12967_2025_7282_MOESM1_ESM.docx-5-Target_gene_id; 12967_2025_7282_MOESM1_ESM.docx-5-Target_gene_name
Genes (7): APC2 NFATC4 PLAU PLD1 SFRP1 WNT10A WNT10B
